Source: Rummagene, which extracts columns of genes from supplementary tables. Genes are given as human symbols even where the study used another organism, and not in the table's order.

Genes (5): DBH, DRD4, DRD5, HTR1B, SLC6A3
Column: 1744-9081-2-27.nxml--Gene
Caption: variation within genes involved in the regulation of catecholamine neurotransmitters in susceptibility to ADHD [**1**]  Average odds ratios and 95% confidence (CI) from the pooled analysis of genetic variants found to be associated with ADHD in more than one study (Faraone et al., 2005) [1]. Quantitative trait effects are estimated for these key findings using the variance components 2 relative risk calculator . This program calculates the threshold, assuming a standard normal trait distribution, such that the QTL variance for the discrete category based upon this threshold would be the same as the QTL variance for the continuous measure. Assuming an additive genetic model, the proportion of phenotypic variance explained by the associated genes is around 3.2%. The number of families needed to replicate these findings with a nominal alpha of 0.05 and 80% is listed, in addition to the power from a sample of 200 families for the same significance levelDRD4DRD5DAT1DBHSNAP-25 (T1065G)SERT (HTTLPR)HTR1B

Paper: PMC1559631
